Gene lists read by software from the paper's tables and supplementary files (Rummagene). Names were converted to human gene symbols, whatever the organism studied; row order is not kept.

Genes (1662): A4GALT, AARS2, AATF, ABCA2, ABCA8, ABCB1, ABCB10, ABHD4, ABLIM2, ABLIM3, ACAN, ACCS, ACE, ACE2, ACKR1, ACOD1, ACOT11, ACSBG1, ACSM2A, ACSM2B, ACSM5, ACSS1, ACTN2, ACTR1B, ADA, ADAM22, ADAM23, ADAMTS12, ADAMTS16, ADAMTS20, ADAMTSL3, ADCK2, ADCY8, ADD2, ADGRB1, ADGRE2, ADGRG1, ADGRL3, ADGRV1, ADNP2, AEBP1, AFAP1L1, AFF2, AFF3, AFF4, AGAP1, AGAP2, AGPAT4, AJAP1, AJM1, AKAP11, AKAP6, AKT1, ALDH1L1, ALDOA, ALG10B, ALG8, ALK, ALMS1, ALPG, ALPK1, ALS2, ALS2CL, ALYREF, AMER1, AMER2, AMER3, AMOT, ANK2, ANKHD1, ANKRD12, ANKRD24, ANKRD52, ANKRD61, ANKRD62, ANKS1B, ANO1, AOAH, AP1G1, APAF1, APC2, APOBEC3B, ARAP1, ARAP2, ARAP3, ARC, ARF6, ARFGEF2, ARHGAP17, ARHGAP23, ARHGAP33, ARHGAP39, ARHGAP40, ARHGEF28, ARHGEF3, ARHGEF6, ARHGEF7, ARID1B, ARMCX4, ARNT, ARPP21, ARSG, ASGR1, ASIC5, ASPM, ASPNAT, ASXL2, ASXL3, ATAD2B, ATG2A, ATIC, ATN1, ATP10D, ATP11A, ATP13A4, ATP1A4, ATP2A1, ATP2B2, ATP4A, ATP6AP1, ATP8A2, ATP9A, ATXN2, ATXN7, ATXN7L3, AXL, B2M, B3GNT6, BAAT, BACH2, BAG6, BARX1, BBOF1, BCAM, BCHE, BCL11A, BCL2L10, BCOR, BEND3, BFSP2, BHMT2, BICC1, BIN1, BIRC6, BLK, BLM, BLMH, BLTP2, BMAL2, BMPR1B, BNC2, BNIP3L, BRCA1, BRCA2, BRD10, BRD2, BRINP3, BRIP1, BRS3, BTAF1, BTBD19, BTBD7, BTBD9, BTG3, BTG4, BUD13, C10orf67, C10orf71, C14orf93, C1QL1, C1RL, C1orf50, C2CD3, C2CD4C, C2orf78, C3orf52, C3orf62, C5, C6orf132, CA3, CABP4, CACNA1A, CACNA1D, CACNA1E, CACNA1G, CACNA1H, CACNA1I, CACNA1S, CACNA2D1, CACTIN, CACUL1, CADPS, CALCOCO2, CALHM1, CAMKV, CAMSAP1, CAPN13, CAPRIN2, CARD9, CASKIN1, CASR, CAT, CAVIN2, CC2D2B, CCDC178, CCDC40, CCDC54, CCDC66, CCNY, CD163, CD164L2, CD1E, CD36, CD63, CD99L2, CDC25B, CDC42BPB, CDH18, CDH2, CDH23, CDH24, CDHR1, CDHR3, CDK12, CDK15, CDK16, CDK5, CDK5RAP2, CDKN1C, CDR2L, CDX4, CDYL2, CEACAM16, CELSR3, CENPI, CEP170B, CEP83, CERK, CERS5, CERT1, CFH, CH25H, CHD2, CHD6, CHD7, CHIA, CHL1, CHRM1, CHRM3, CHRNA10, CHST1, CHST11, CHST2, CHST5, CILP2, CIMAP1D, CIMIP1, CLASRP, CLCN6, CLDN17, CLEC16A, CLHC1, CLIC2, CLP1, CLPB, CLRN1, CLSTN2, CMYA5, CNBD1, CNTN5, CNTNAP5, COL13A1, COL14A1, COL15A1, COL18A1, COL20A1, COL22A1, COL2A1, COL3A1, COL4A1, COL4A2, COL4A5, COL4A6, COL6A1, COL6A5, COL7A1, CORO7, COX8A, CPAMD8, CPB1, CPN2, CPNE7, CPS1, CRACD, CRAMP1, CRB1, CREB3L1, CREBBP, CRELD1, CRY1, CRYBG3, CRYGB, CSMD1, CSMD3, CST1, CST5, CTAGE6, CTAGE9, CTNNA1, CTNNA2, CTNNAL1, CTNND2, CTR9, CTTNBP2, CTXN1, CUBN, CUL5, CUL9, CWH43, CXCL11, CYBB, CYP11B1, DAAM2, DACH2, DAGLA, DCAF1, DCAF12L1, DCAF8L2, DCC, DCHS2, DCSTAMP, DDHD2, DDT, DDX19B, DDX46, DDX56, DDX60L, DEFB112, DEFB125, DENND2A, DENND2C, DENND4C, DENND5A, DES, DGKA, DGKB, DGKZ, DHX36, DIP2B, DIPK1C, DISP3, DIXDC1, DLGAP1, DLL1, DLL4, DLX3, DLX5, DMD, DMKN, DMPK, DMRTC2, DMXL1, DMXL2, DNAAF5, DNAH10, DNAH17, DNAH2, DNAH3, DNAH5, DNAH6, DNAH8, DNAH9, DNAJC11, DNAJC2, DNAJC28, DNASE1L1, DNHD1, DNM1, DNPEP, DOCK1, DOCK10, DOCK2, DOCK8, DOK4, DOLPP1, DOP1B, DPF3, DPH7, DPP10, DPYD, DRC7, DRD4, DRG2, DROSHA, DST, DUOX2, DUS3L, DYNC1H1, DYRK2, DYRK3, DZANK1, DZIP1L, E4F1, EBF1, ECD, ECM2, EDC4, EDN1, EEF1A2, EEF2, EEIG2, EFCAB12, EGFLAM, EGFR, EGLN1, EHBP1, EHBP1L1, EIF3A, EIF4G2, ELAVL1, ELAVL2, ELMO1, ELMOD1, EML1, ENKUR, ENPP7, ENTHD1, EP300, EPB41L2, EPB41L3, EPB41L4A, EPHB2, EPHB4, EPN1, EPRS1, EPS15L1, EPS8L1, EPX, ERAP1, ERBB4, ERICH3, ERICH6, ERN2, ESCO1, ESCO2, ESPL1, ESPNL, ESRRG, ETS2, EVA1A, EVPLL, EVX2, EXOC3L2, EXOC3L4, EXOSC5, EXT2, F5, F8, FABP9, FAM135B, FAM185A, FAM187B, FAM47B, FAM47C, FAM50B, FAM90A26, FANCA, FANCD2, FANCG, FARS2, FARSA, FASN, FAT1, FAT2, FAXDC2, FBLN2, FBN2, FBXL18, FBXO43, FBXO47, FBXO7, FBXO8, FBXO9, FBXW8, FCHO1, FCRLA, FCSK, FGD2, FGF13, FHIP1A, FHIP1B, FHIT, FHL5, FHOD1, FHOD3, FIMP1, FJX1, FLG, FLI1, FLII, FLT3, FLT4, FMN1, FMNL2, FN1, FNDC1, FNDC3B, FNIP1, FOXC2, FOXD3, FOXO6, FOXP1, FPGT-TNNI3K, FRMPD1, FRRS1, FSCB, FSHB, FSHR, FSIP2, FSTL5, FTCD, FTH1, FURIN, GABRA3, GABRB3, GABRD, GAL3ST1, GALNT2, GALNT8, GALNTL6, GALR1, GAREM2, GARIN5B, GARRE1, GATA3, GBF1, GCN1, GCSAML, GDF11, GDNF, GEMIN4, GEMIN8, GEN1, GFRA3, GGA1, GGT6, GHR, GIMAP5, GIMAP6, GIMAP7, GIPC3, GLB1L2, GLG1, GLI2, GLI4, GLT6D1, GML, GNS, GOLGA5, GOLGA6D, GOLGA7, GOLGA7B, GOLGA8F, GOPC, GP6, GPA33, GPBP1, GPBP1L1, GPR148, GPR158, GPR32, GPR33, GPR37L1, GPR75, GPR84, GPRASP1, GPRASP3, GPS1, GPX4, GPX5, GREM2, GRHL2, GRIA4, GRIN2A, GRIN2B, GRIN3A, GRIPAP1, GRK3, GRM1, GRM3, GRM4, GSG1L, GSTA5, GTPBP3, GUCY1A2, GUCY1B1, GUCY2C, GUCY2D, GZMH, H1-6, H2BC11, H2BW2, HAO2, HAUS5, HAUS7, HBS1L, HCK, HDAC9, HECW1, HEG1, HELB, HELZ, HGSNAT, HHAT, HHATL, HIC2, HIF1AN, HIPK1, HIVEP2, HLA-DQB2, HMCN1, HMCN2, HMGCLL1, HNF4G, HOMER1, HOMER3, HOXA10, HOXA2, HOXB2, HRG, HS3ST5, HSP90AA1, HSPA12B, HSPA5, HSPA6, HSPA9, HSPB6, HSPBP1, HSPG2, HTN1, HTR1D, HTR2A, HTR3D, HTT, HUWE1, HYDIN, ICE1, IDO2, IDUA, IFT140, IFT38, IFT81, IGF2BP1, IGSF22, IGSF3, IKBIP, IL17RA, IL18R1, IL1R2, IL1RAPL1, IL21R, IL24, IL2RG, IL32, IL4R, IL7R, ILDR2, INHBA, INO80, INPP5B, INSL6, INSRR, INSYN1, INSYN2A, INTS1, INTS10, INTS6L, IQCE, IQSEC3, IRAK1, IRAK2, IRAK3, IRF2BP1, IRS1, IRS4, IRX3, ISM1, ITGA1, ITGA10, ITGA2, ITGA4, ITGA8, ITGAD, ITGAV, ITGAX, ITIH2, ITSN1, JADE3, JARID2, JCAD, JSRP1, KALRN, KANK1, KANK3, KAT7, KBTBD4, KCNA1, KCNA6, KCNA7, KCNIP4, KCNJ10, KCNJ13, KCNJ3, KCNN3, KCNQ1, KCNQ2, KCNT2, KCTD3, KDM6A, KEAP1, KHNYN, KIAA0232, KIAA0586, KIAA0825, KIAA1210, KIAA1328, KIF13B, KIF14, KIF21B, KIF25, KIF26A, KIF27, KIF3C, KIF4A, KIF4B, KIF5A, KIF5C, KLF11, KLF3, KLF8, KLHL10, KLHL13, KLHL14, KLHL23, KLHL29, KLK10, KMO, KMT2C, KMT5B, KNCN, KNDC1, KNL1, KPNA5, KPRP, KRT37, KRT38, KRT74, KRTAP5-11, KSR2, KY, L3MBTL1, LAMA2, LAMA3, LAMA5, LAMB1, LAT2, LCE1F, LCOR, LEFTY1, LEFTY2, LEPR, LGI3, LGMN, LGR4, LHX3, LHX8, LIAS, LILRA2, LILRB2, LIN9, LMCD1, LMF2, LMOD3, LMTK2, LMX1A, LONRF2, LOXHD1, LPAR4, LRFN5, LRP1, LRP1B, LRP2, LRP3, LRRC53, LRRC8D, LRRIQ3, LRRTM2, LRTM2, LRTM3, LRWD1, LSAMP, LSG1, LTBP1, LTBP2, LUZP2, LYG2, LYNX1, LZTR1, M1AP, MAB21L3, MACF1, MACROD2, MAD2L2, MAG, MAGEA11, MAGEA4, MAGEA6, MAGEB10, MAGEB17, MAGEB2, MAGED1, MAGEL2, MALT1, MAML1, MAN2C1, MANBA, MAP2, MAP2K3, MAP7D3, MAPK4, MAPK8IP2, MARCO, MAST1, MASTL, MATK, MATN4, MB21D2, MBD3L3, MBNL1, MC3R, MCM6, MCM9, MDC1, ME1, ME3, MECP2, MECR, MED12L, MED13, MED13L, MEGF8, MEIS2, MESP2, METRNL, MGAT4A, MGAT4B, MIB1, MICAL2, MINK1, MKX, MLLT6, MMP1, MMRN1, MMS22L, MNT, MPDZ, MPND, MPP2, MPP3, MPZ, MRGPRX4, MRPL38, MRPS2, MRPS30, MRPS34, MRS2, MRTFB, MSC, MSH2, MSH4, MST1R, MSX2, MTCL1, MTCL2, MTCL3, MTF1, MTF2, MTG2, MTR, MTREX, MTUS2, MTX3, MUC16, MUC17, MUC19, MUC3A, MUC5B, MUC6, MX1, MXRA5, MYBL1, MYBPC1, MYCBP2, MYEOV, MYH14, MYH6, MYO15A, MYO16, MYO1C, MYO5B, MYO7A, MYO7B, MYOM2, MYPOP, MYT1L, MZT2B, NAGS, NALCN, NAV2, NAV3, NBEAL2, NCAM2, NCAN, NCDN, NCF1, NCKAP1L, NCKAP5, NCOA6, NDNF, NEB, NEDD4, NEK9, NELFCD, NELL1, NELL2, NEU3, NEXMIF, NFATC2, NFE2L2, NGEF, NIPSNAP2, NKX2-4, NLGN1, NLGN3, NLRP1, NLRP12, NLRP13, NLRP3, NLRP4, NLRX1, NMU, NOD1, NOMO1, NOP58, NOS1, NOTCH1, NOTUM, NPAP1, NPPB, NPR1, NRCAM, NRG4, NRTN, NRXN2, NSD1, NUP133, NUP160, NUP205, NXPH1, NYNRIN, OBI1, OBSCN, OBSL1, OGDHL, OLFM2, OLFM4, OPCML, OPHN1, OPN1LW, OPRM1, OR10A7, OR10G9, OR10H3, OR10K1, OR10Q1, OR10X1, OR10Z1, OR11H12, OR13C5, OR14I1, OR1E2, OR2L13, OR2L8, OR2T1, OR2T12, OR2T2, OR2T33, OR2T35, OR2T4, OR2Z1, OR3A1, OR3A2, OR4A16, OR4C12, OR4C15, OR4C16, OR4C46, OR4C5, OR4E2, OR4K1, OR4K5, OR4N4, OR51A7, OR51B6, OR51F1, OR51F2, OR51M1, OR52A1, OR52E8, OR52N1, OR56A4, OR5D13, OR5H14, OR5K2, OR5L1, OR6C76, OR6K2, OR6N1, OR8A1, OR8B2, OR8B3, OR8G1, OR8S1, OR9G4, OR9Q1, ORC1, ORC2, OTOGL, OTX2, OXGR1, P2RY8, PAN3, PANK2, PAQR3, PAQR8, PARP2, PARPBP, PASK, PCARE, PCDH11X, PCDH17, PCDH18, PCDH7, PCDHB14, PCDHB2, PCDHB3, PCDHGA12, PCDHGA2, PCDHGB2, PCID2, PCNX1, PCSK7, PCYT1A, PDE3A, PDE4A, PDE4D, PDE4DIP, PDE7B, PDGFA, PDGFRA, PDHA2, PDZD2, PEDS1, PEG3, PER3, PES1, PEX6, PGAM4, PGC, PHACTR2, PHF12, PHKG2, PHLDA2, PHLDB2, PHOSPHO1, PIEZO1, PIGW, PIGZ, PIK3CA, PIK3CB, PIK3CG, PIK3R4, PIKFYVE, PITPNM2, PIWIL1, PKDREJ, PKHD1, PKHD1L1, PKLR, PKN3, PKP4, PLCD4, PLD2, PLEKHM3, PLEKHS1, PLOD2, PLPP2, PLXNB3, PMS2, PNISR, PNLIP, PNMA5, PNN, PNPLA3, POC1B, POC1B-GALNT4, POFUT2, POLN, POLR2M, POM121L12, POMT2, PORCN, POU2F1, PPFIBP1, PPID, PPIE, PPIL6, PPM1H, PPM1J, PPP1R12B, PPP1R3F, PPP2CA, PPP4R3A, PPP4R3B, PRCC, PRDM16, PRDM7, PRG4, PRKAB2, PRKAG2, PRKDC, PRM2, PROX1, PRR23E, PRR5L, PRRC2B, PRSS56, PSEN2, PSG7, PSKH2, PSMD5, PSME4, PTBP1, PTCHD1, PTEN, PTGDR2, PTGFRN, PTPN21, PTPRM, PTPRN, PTPRR, PTPRZ1, PUM1, PVR, PZP, QPCTL, QTMAN, R3HDM2, RABGAP1L, RAD51AP2, RALGAPA2, RALGPS2, RANBP17, RASGRP2, RASL12, RASSF2, RAX2, RB1, RBFA, RBM10, RBM14, RBP1, RBP3, RCBTB1, RECQL4, RECQL5, REDIC1, RFPL1, RGL1, RGL3, RGS18, RHOB, RHOBTB1, RIC3, RIC8B, RIMS1, RIMS2, RIPK3, RLIG1, RLIM, RMND5B, RNASE10, RNASEH2B, RNF128, RNF14, RNF19B, RNF31, RNF39, RNF4, RNF40, RNGTT, ROBO1, ROBO2, ROBO4, ROCK2, ROS1, RPA4, RPGRIP1, RPL35A, RPN2, RPP25, RPRD1B, RPS6KA6, RRAS, RRP12, RSPH14, RSPH6A, RSPO1, RSU1, RTF1, RTL9, RXFP3, RYR2, RYR3, S1PR1, SACK1G, SACS, SAG, SALL3, SAMD9, SANBR, SAP130, SATB1, SAXO1, SAXO6, SBF1, SBK2, SCAND3, SCARF1, SCG2, SCG3, SCN11A, SCN3A, SCN4A, SCN7A, SCNN1B, SCRIB, SCUBE1, SDCBP, SDSL, SEC16A, SEC24B, SEC24C, SEMA3A, SEMA5B, SENP6, SERPINA10, SERPINB4, SESN2, SETBP1, SETD1B, SEZ6, SF3A1, SGCD, SGSM1, SH2D3A, SH3BP5L, SHANK1, SHISA7, SHROOM3, SI, SIAE, SIGLEC1, SIGLEC6, SIM1, SIPA1L2, SIRT2, SIRT4, SIX5, SKOR2, SLC10A6, SLC12A7, SLC16A7, SLC18A2, SLC22A5, SLC25A13, SLC25A16, SLC25A2, SLC25A31, SLC27A6, SLC2A10, SLC2A3, SLC30A8, SLC35E3, SLC35F5, SLC45A2, SLC46A2, SLC4A7, SLC4A8, SLC5A8, SLC7A1, SLC7A13, SLC7A6OS, SLC7A9, SLC9A3, SLC9A6, SLC9B2, SLCO1C1, SLF1, SLFNL1, SLIT3, SLITRK1, SLITRK3, SLITRK5, SMAD7, SMARCA4, SMARCC2, SMIM10, SMIM23, SMOC2, SMPDL3B, SNAP25, SNAP91, SNTG2, SNX14, SNX2, SNX21, SOCS3, SOX1, SOX11, SOX3, SPAG16, SPAG17, SPANXC, SPAST, SPATA31A3, SPATA31A6, SPATA7, SPEG, SPHKAP, SPIC, SPOCD1, SPOCK1, SPPL2C, SPRTN, SPRY4, SPSB2, SPTAN1, SPTBN4, SPTBN5, SPTLC3, SRC, SRCIN1, SRPRA, SRRD, SRRM2, SSH1, ST18, ST6GALNAC3, STAB2, STARD9, STAT2, STIM2, STK31, STOM, STOML3, STOX1, STX5, STX7, SUSD4, SWI5, SWT1, SYDE2, SYNE1, SYNE2, SYNE3, SYNPO2L, SYT10, SYT16, SYT4, SYT7, TAAR2, TAF11, TAF1L, TAF2, TAF6L, TAOK3, TARS3, TAS2R1, TAS2R16, TASP1, TBC1D22B, TBC1D2B, TBX15, TBX21, TBX22, TBX3, TBX5, TBX6, TBXAS1, TCERG1L, TCF25, TCHHL1, TCTN3, TDRD1, TEK, TELO2, TENM2, TENT4A, TET3, TEX15, TFAP2B, TGM2, TGM3, THAP6, THBS2, THOC2, THOC5, THRAP3, TIAM2, TICAM1, TIMM44, TJP3, TLE2, TLK1, TLK2, TLN2, TLR3, TLR5, TM4SF19, TMC2, TMED1, TMEFF1, TMEM117, TMEM127, TMEM129, TMEM132B, TMEM135, TMEM150B, TMEM163, TMEM178B, TMEM200A, TMEM200C, TMEM222, TMPRSS13, TMPRSS15, TMPRSS7, TMPRSS9, TMTC1, TNFAIP6, TNFSF13, TNFSF13B, TNN, TNPO2, TNS3, TNXB, TOGARAM1, TOMM70, TOP1MT, TOPBP1, TOX2, TP53, TP53I11, TP53TG3D, TPCN1, TPCN2, TPH2, TPTE, TRABD2B, TRAF5, TRAK2, TRAM1L1, TRAPPC8, TRERF1, TRIM10, TRIM15, TRIM24, TRIM41, TRIM6-TRIM34, TRIM60, TRIM64C, TRIM71, TRIM77, TRIML1, TRIP6, TRMT1, TRMT10A, TRPC3, TRPM7, TRPS1, TRPV5, TRRAP, TSBP1, TSEN34, TSHZ3, TSLIG3A, TSNARE1, TSPAN17, TSPO2, TSPOAP1, TTBK1, TTBK2, TTC12, TTC14, TTC28, TTC3, TTLL4, TTLL6, TTN, TUB, TUBGCP5, TVP23C, TWSG1, TXNDC5, TXNRD1, TYRP1, TYW2, UBAP2L, UBE2E1, UBE2S, UBFD1, UBR2, UBR3, UBXN11, UFL1, UGT3A1, ULK3, UNC13C, UNC80, URB1, USH2A, USP14, USP17L10, USP17L18, USP26, USP32, USP33, USP34, UTP25, UTRN, UTS2, VAT1L, VCP, VHLL, VIRMA, VN1R4, VPS13A, VPS41, VWA2, VWA3A, VWA3B, VWA8, VWC2L, VWDE, WAS, WDFY3, WDR17, WDR36, WDR44, WDR83OS, WIPF1, WNT5B, WNT8A, WWC2, WWC3, XAGE5, XIRP2, XPNPEP3, XPO6, XYLT1, YIPF7, YLPM1, YOD1, YWHAG, YY2, ZAP70, ZBED2, ZBTB10, ZBTB16, ZBTB18, ZBTB33, ZBTB4, ZBTB47, ZBTB49, ZBTB7C, ZC3H14, ZC3H18, ZC3HAV1, ZDBF2, ZDHHC6, ZFAT, ZFHX3, ZFHX4, ZFP14, ZFP36L2, ZFYVE16, ZGRF1, ZIC2, ZIC3, ZMYND8, ZNF117, ZNF148, ZNF185, ZNF208, ZNF212, ZNF215, ZNF236, ZNF248, ZNF280A, ZNF280D, ZNF281, ZNF285, ZNF304, ZNF329, ZNF362, ZNF407, ZNF439, ZNF461, ZNF469, ZNF479, ZNF480, ZNF492, ZNF497, ZNF521, ZNF532, ZNF543, ZNF549, ZNF583, ZNF585A, ZNF595, ZNF600, ZNF652, ZNF669, ZNF676, ZNF688, ZNF728, ZNF729, ZNF730, ZNF750, ZNF773, ZNF800, ZNF816, ZNF827, ZNF831, ZNF835, ZNF98, ZNF99, ZNFX1, ZNG1F, ZSCAN10, ZSCAN5B, ZWINT
Column: 41467_2019_11867_MOESM4_ESM.xlsx-LCO_LC_7_samples_WES_maf-Hugo_Symbol; 41467_2019_11867_MOESM4_ESM.xlsx-LCO_LC_7_samples_WES_maf-SYMBOL
Caption: study are available from the corresponding author upon request. The source data underlying Figs. **3**  Source Data

Genes (1642): A4GALT, AARS2, ABCA2, ABCA8, ABCB1, ABCB10, ABHD4, ABLIM2, ABLIM3, ACAN, ACCS, ACE, ACE2, ACKR1, ACOD1, ACOT11, ACSBG1, ACSM2A, ACSM2B, ACSM5, ACSS1, ACTN2, ACTR1B, ADA, ADAM22, ADAM23, ADAMTS12, ADAMTS16, ADAMTS20, ADAMTSL3, ADCK2, ADCY8, ADD2, ADGRB1, ADGRE2, ADGRG1, ADGRL3, ADGRV1, ADNP2, AEBP1, AFAP1L1, AFF2, AFF3, AFF4, AGAP1, AGAP2, AGPAT4, AJAP1, AJM1, AKAP11, AKAP6, AKT1, ALDH1L1, ALDOA, ALG10B, ALG8, ALK, ALMS1, ALPG, ALPK1, ALS2, ALS2CL, ALYREF, AMER1, AMER2, AMER3, AMOT, ANK2, ANKHD1, ANKRD12, ANKRD24, ANKRD52, ANKRD61, ANKRD62, ANKS1B, ANO1, AOAH, AP1G1, APAF1, APC2, APOBEC3B, ARAP1, ARAP2, ARAP3, ARC, ARF6, ARFGEF2, ARHGAP17, ARHGAP33, ARHGAP39, ARHGAP40, ARHGEF28, ARHGEF3, ARHGEF6, ARHGEF7, ARID1B, ARMCX4, ARNT, ARPP21, ARSG, ASGR1, ASIC5, ASPM, ASPNAT, ASXL2, ASXL3, ATAD2B, ATG2A, ATIC, ATN1, ATP10D, ATP11A, ATP13A4, ATP1A4, ATP2A1, ATP2B2, ATP4A, ATP6AP1, ATP8A2, ATP9A, ATXN2, ATXN7, ATXN7L3, AXL, B2M, B3GNT6, BAAT, BACH2, BAG6, BARX1, BBOF1, BCAM, BCHE, BCL11A, BCL2L10, BCOR, BEND3, BFSP2, BHMT2, BICC1, BIN1, BIRC6, BLK, BLM, BLMH, BLTP2, BMAL2, BMPR1B, BNC2, BNIP3L, BRCA1, BRCA2, BRD10, BRD2, BRINP3, BRIP1, BRS3, BTAF1, BTBD19, BTBD7, BTBD9, BTG3, BTG4, BUD13, C10orf67, C10orf71, C14orf93, C1QL1, C1RL, C1orf50, C2CD3, C2CD4C, C2orf78, C3orf52, C3orf62, C5, C6orf132, CA3, CABP4, CACNA1A, CACNA1D, CACNA1E, CACNA1G, CACNA1H, CACNA1I, CACNA1S, CACNA2D1, CACTIN, CACUL1, CADPS, CALCOCO2, CALHM1, CAMKV, CAMSAP1, CAPN13, CAPRIN2, CARD9, CASKIN1, CASR, CAT, CAVIN2, CC2D2B, CCDC178, CCDC40, CCDC54, CCDC66, CCNY, CD163, CD164L2, CD1E, CD36, CD63, CD99L2, CDC25B, CDC42BPB, CDH18, CDH2, CDH23, CDH24, CDHR1, CDHR3, CDK12, CDK15, CDK16, CDK5, CDK5RAP2, CDKN1C, CDR2L, CDX4, CDYL2, CEACAM16, CELSR3, CENPI, CEP170B, CEP83, CERK, CERS5, CERT1, CFH, CH25H, CHD2, CHD6, CHD7, CHIA, CHL1, CHRM1, CHRM3, CHRNA10, CHST1, CHST11, CHST2, CHST5, CILP2, CIMAP1D, CIMIP1, CLASRP, CLCN6, CLDN17, CLEC16A, CLHC1, CLIC2, CLP1, CLPB, CLRN1, CLSTN2, CMYA5, CNBD1, CNTN5, CNTNAP5, COL13A1, COL14A1, COL15A1, COL18A1, COL20A1, COL22A1, COL2A1, COL3A1, COL4A1, COL4A2, COL4A5, COL4A6, COL6A1, COL6A5, COL7A1, CORO7, COX8A, CPAMD8, CPB1, CPN2, CPNE7, CPS1, CRACD, CRAMP1, CRB1, CREB3L1, CREBBP, CRELD1, CROCC2, CRY1, CRYBG3, CRYGB, CSMD1, CSMD3, CST1, CST5, CTAGE6, CTAGE9, CTNNA1, CTNNA2, CTNNAL1, CTNND2, CTR9, CTTNBP2, CTXN1, CUBN, CUL5, CUL9, CWH43, CXCL11, CYBB, CYP11B1, DAAM2, DACH2, DAGLA, DCAF1, DCAF12L1, DCAF8L2, DCC, DCHS2, DCSTAMP, DDHD2, DDT, DDX19B, DDX46, DDX56, DDX60L, DEFB112, DEFB125, DENND2A, DENND2C, DENND4C, DENND5A, DES, DGKA, DGKB, DGKZ, DHX36, DIP2B, DIPK1C, DISP3, DIXDC1, DLGAP1, DLL1, DLL4, DLX3, DLX5, DMD, DMKN, DMPK, DMRTC2, DMXL1, DMXL2, DNAAF5, DNAH10, DNAH17, DNAH2, DNAH3, DNAH5, DNAH6, DNAH8, DNAH9, DNAJC11, DNAJC2, DNAJC28, DNASE1L1, DNHD1, DNM1, DNPEP, DOCK1, DOCK10, DOCK2, DOCK8, DOK4, DOLPP1, DOP1B, DPF3, DPH7, DPP10, DPYD, DRC7, DRD4, DRG2, DROSHA, DST, DUOX2, DUS3L, DYNC1H1, DYRK2, DYRK3, DZANK1, DZIP1L, E4F1, EBF1, ECD, ECM2, EDC4, EDN1, EEF1A2, EEF2, EEIG2, EFCAB12, EGFLAM, EGFR, EGLN1, EHBP1, EHBP1L1, EIF3A, EIF4G2, ELAVL1, ELAVL2, ELMO1, ELMOD1, EML1, ENKUR, ENPP7, ENTHD1, EP300, EPB41L2, EPB41L3, EPB41L4A, EPHB2, EPHB4, EPN1, EPRS1, EPS15L1, EPS8L1, EPX, ERAP1, ERBB4, ERICH3, ERICH6, ERN2, ESCO1, ESCO2, ESPL1, ESPNL, ESRRG, ETS2, EVA1A, EVPLL, EVX2, EXOC3L4, EXOSC5, EXT2, F5, F8, FABP9, FAM135B, FAM185A, FAM187B, FAM47B, FAM47C, FAM50B, FAM90A26, FANCA, FANCD2, FANCG, FARS2, FARSA, FASN, FAT1, FAT2, FAXDC2, FBLN2, FBN2, FBXL18, FBXO43, FBXO47, FBXO7, FBXO8, FBXO9, FBXW8, FCHO1, FCRLA, FCSK, FGD2, FGF13, FHIP1A, FHIP1B, FHIT, FHL5, FHOD1, FHOD3, FIMP1, FJX1, FLG, FLI1, FLII, FLT3, FLT4, FMN1, FMNL2, FN1, FNDC1, FNDC3B, FNIP1, FOXC2, FOXD3, FOXO6, FOXP1, FPGT-TNNI3K, FRMPD1, FRRS1, FSCB, FSHB, FSHR, FSIP2, FSTL5, FTCD, FTH1, FURIN, GABRA3, GABRB3, GABRD, GAL3ST1, GALNT2, GALNT8, GALNTL6, GALR1, GAREM2, GARIN5B, GARRE1, GATA3, GBF1, GCN1, GCSAML, GDF11, GDNF, GEMIN4, GEMIN8, GEN1, GFRA3, GGA1, GGT6, GHR, GIMAP5, GIMAP6, GIMAP7, GIPC3, GLB1L2, GLG1, GLI2, GLI4, GLT6D1, GML, GNS, GOLGA5, GOLGA6D, GOLGA7, GOLGA7B, GOLGA8F, GOPC, GP6, GPA33, GPBP1, GPBP1L1, GPR148, GPR158, GPR32, GPR33, GPR37L1, GPR75, GPR84, GPRASP1, GPRASP3, GPS1, GPX4, GPX5, GREM2, GRHL2, GRIA4, GRIN2A, GRIN2B, GRIN3A, GRIPAP1, GRK3, GRM1, GRM3, GRM4, GSG1L, GSTA5, GTPBP3, GUCY1A2, GUCY1B1, GUCY2C, GUCY2D, GZMH, H1-6, H2BC11, H2BW2, HAO2, HAUS5, HAUS7, HBS1L, HCK, HDAC9, HECW1, HEG1, HELB, HELZ, HGSNAT, HHAT, HHATL, HIC2, HIF1AN, HIPK1, HIVEP2, HLA-DQB2, HMCN1, HMCN2, HMGCLL1, HNF4G, HOMER1, HOMER3, HOXA10, HOXA2, HOXB2, HRG, HS3ST5, HSP90AA1, HSPA12B, HSPA5, HSPA6, HSPA9, HSPB6, HSPBP1, HSPG2, HTN1, HTR1D, HTR2A, HTR3D, HTT, HUWE1, HYDIN, ICE1, IDO2, IDUA, IFT140, IFT38, IFT81, IGF2BP1, IGSF22, IGSF3, IKBIP, IL17RA, IL18R1, IL1R2, IL1RAPL1, IL21R, IL24, IL2RG, IL32, IL4R, IL7R, ILDR2, INHBA, INO80, INPP5B, INSL6, INSRR, INSYN1, INSYN2A, INTS1, INTS10, INTS6L, IQCE, IQSEC3, IRAK1, IRAK2, IRAK3, IRF2BP1, IRS1, IRS4, IRX3, ISM1, ITGA1, ITGA10, ITGA2, ITGA4, ITGA8, ITGAD, ITGAV, ITGAX, ITIH2, ITSN1, JADE3, JARID2, JCAD, JSRP1, KALRN, KANK1, KANK3, KAT7, KBTBD4, KCNA1, KCNA6, KCNA7, KCNIP4, KCNJ10, KCNJ13, KCNJ3, KCNN3, KCNQ1, KCNQ2, KCNT2, KCTD3, KDM6A, KEAP1, KHNYN, KIAA0232, KIAA0586, KIAA0825, KIAA1210, KIAA1328, KIF13B, KIF14, KIF21B, KIF25, KIF26A, KIF27, KIF3C, KIF4A, KIF4B, KIF5A, KIF5C, KLF11, KLF3, KLF8, KLHL10, KLHL13, KLHL14, KLHL29, KLK10, KMO, KMT2C, KMT5B, KNCN, KNDC1, KNL1, KPNA5, KPRP, KRT37, KRT38, KRT74, KRTAP5-11, KSR2, KY, L3MBTL1, LAMA2, LAMA3, LAMA5, LAMB1, LAT2, LCE1F, LCOR, LEFTY1, LEFTY2, LEPR, LGI3, LGMN, LGR4, LHX3, LHX8, LIAS, LILRA2, LILRB2, LIN9, LMCD1, LMF2, LMOD3, LMTK2, LMX1A, LONRF2, LOXHD1, LPAR4, LRFN5, LRP1, LRP1B, LRP2, LRP3, LRRC53, LRRC8D, LRRIQ3, LRRTM2, LRTM2, LRTM3, LRWD1, LSAMP, LSG1, LTBP1, LTBP2, LUZP2, LYG2, LYNX1, LZTR1, M1AP, MAB21L3, MACF1, MACROD2, MAD2L2, MAG, MAGEA11, MAGEA4, MAGEA6, MAGEB10, MAGEB17, MAGEB2, MAGED1, MAGEL2, MAIP1, MALT1, MAML1, MAN2C1, MANBA, MAP2, MAP2K3, MAP7D3, MAPK4, MAPK8IP2, MARCHF6, MARCO, MAST1, MASTL, MATK, MATN4, MB21D2, MBD3L3, MBNL1, MC3R, MCM6, MCM9, MDC1, ME1, ME3, MECP2, MECR, MED12L, MED13, MED13L, MEGF8, MEIOSIN, MEIS2, MESP2, METRNL, MGAM2, MGAT4A, MGAT4B, MIB1, MICAL2, MINK1, MKX, MMP1, MMRN1, MMS22L, MNT, MPDZ, MPND, MPP2, MPP3, MPZ, MRGPRX4, MRPL38, MRPS2, MRPS30, MRPS34, MRS2, MRTFB, MSC, MSH2, MSH4, MST1R, MSX2, MTCL1, MTCL2, MTCL3, MTF1, MTF2, MTG2, MTR, MTREX, MTUS2, MTX3, MUC16, MUC17, MUC19, MUC3A, MUC5B, MUC6, MX1, MXRA5, MYBL1, MYBPC1, MYCBP2, MYEOV, MYH14, MYH6, MYO15A, MYO16, MYO1C, MYO5B, MYO7A, MYO7B, MYOM2, MYPOP, MYT1L, MZT2B, NAGS, NALCN, NAV2, NAV3, NBEAL2, NCAM2, NCAN, NCDN, NCF1, NCKAP1L, NCKAP5, NCOA6, NDNF, NEB, NEDD4, NEK9, NELFCD, NELL1, NELL2, NEU3, NEXMIF, NFATC2, NFE2L2, NGEF, NIPSNAP2, NKX2-4, NLGN1, NLGN3, NLRP1, NLRP12, NLRP13, NLRP3, NLRP4, NLRX1, NMU, NOD1, NOMO1, NOP58, NOS1, NOTCH1, NOTUM, NPAP1, NPPB, NPR1, NRCAM, NRG4, NRTN, NRXN2, NSD1, NUP133, NUP160, NUP205, NXPH1, NYNRIN, OBI1, OBSCN, OBSL1, OGDHL, OLFM2, OLFM4, OPCML, OPHN1, OPN1LW, OPRM1, OR10A7, OR10G9, OR10H3, OR10K1, OR10Q1, OR10Z1, OR11H12, OR14I1, OR1E2, OR2L13, OR2T1, OR2T12, OR2T2, OR2T33, OR2T35, OR2T4, OR2Z1, OR3A1, OR3A2, OR4A16, OR4C12, OR4C15, OR4C46, OR4C5, OR4E2, OR4K1, OR4K5, OR4N4, OR51A7, OR51B6, OR51F2, OR51M1, OR52A1, OR52E8, OR52N1, OR56A4, OR5H14, OR5K2, OR6C76, OR6K2, OR6N1, OR8A1, OR8G1, OR9G4, OR9Q1, ORC1, ORC2, OTOGL, OTX2, OXGR1, P2RY8, PAN3, PANK2, PAQR3, PAQR8, PARP2, PARPBP, PASK, PCARE, PCDH11X, PCDH17, PCDH18, PCDH7, PCDHB14, PCDHB2, PCDHB3, PCDHGA12, PCDHGA2, PCDHGB2, PCID2, PCNX1, PCSK7, PCYT1A, PDE3A, PDE4A, PDE4D, PDE4DIP, PDE7B, PDGFA, PDGFRA, PDHA2, PDZD2, PEDS1, PEG3, PER3, PES1, PEX6, PGAM4, PGC, PHACTR2, PHF12, PHKG2, PHLDA2, PHLDB2, PHOSPHO1, PIEZO1, PIGZ, PIK3CA, PIK3CB, PIK3CG, PIK3R4, PIKFYVE, PITPNM2, PIWIL1, PKDREJ, PKHD1, PKHD1L1, PKLR, PKN3, PKP4, PLCD4, PLD2, PLEKHM3, PLEKHS1, PLOD2, PLPP2, PLXNB3, PMS2, PNISR, PNLIP, PNMA5, PNN, PNPLA3, POC1B, POC1B-GALNT4, POFUT2, POLN, POLR2M, POM121L12, POMT2, PORCN, POU2F1, PPFIBP1, PPID, PPIE, PPIL6, PPM1H, PPM1J, PPP1R12B, PPP1R3F, PPP2CA, PPP4R3A, PRCC, PRDM16, PRDM7, PRG4, PRKAB2, PRKAG2, PRKDC, PRM2, PROX1, PRR23E, PRR5L, PRSS56, PSEN2, PSG7, PSKH2, PSMD5, PSME4, PTBP1, PTCHD1, PTEN, PTGDR2, PTGFRN, PTPN21, PTPRM, PTPRN, PTPRR, PTPRZ1, PUM1, PVR, PZP, QPCTL, QTMAN, R3HDM2, RABGAP1L, RAD51AP2, RALGAPA2, RALGPS2, RANBP17, RASGRP2, RASL12, RASSF2, RAX2, RB1, RBFA, RBM10, RBM14, RBP1, RCBTB1, RECQL4, RECQL5, REDIC1, RFPL1, RGL1, RGL3, RGS18, RHOB, RHOBTB1, RIC3, RIC8B, RIMS1, RIMS2, RIPK3, RLIG1, RLIM, RMND5B, RNASE10, RNASEH2B, RNF128, RNF14, RNF19B, RNF31, RNF39, RNF4, RNF40, RNGTT, ROBO1, ROBO2, ROBO4, ROCK2, ROS1, RPA4, RPGRIP1, RPL35A, RPN2, RPP25, RPRD1B, RPS6KA6, RRAS, RRP12, RSPH14, RSPH6A, RSPO1, RSU1, RTF1, RTL9, RXFP3, RYR2, RYR3, S1PR1, SACK1G, SACS, SAG, SALL3, SAMD9, SANBR, SAP130, SATB1, SAXO1, SAXO6, SBF1, SBK2, SCAND3, SCARF1, SCG2, SCG3, SCN11A, SCN3A, SCN4A, SCN7A, SCNN1B, SCRIB, SCUBE1, SDCBP, SDSL, SEC16A, SEC24B, SEC24C, SEMA3A, SEMA5B, SENP6, SERPINA10, SERPINB4, SESN2, SETBP1, SETD1B, SEZ6, SF3A1, SGCD, SGSM1, SH2D3A, SH3BP5L, SHANK1, SHISA7, SHROOM3, SI, SIAE, SIGLEC1, SIGLEC6, SIM1, SIPA1L2, SIRT2, SIRT4, SIX5, SKOR2, SLC10A6, SLC12A7, SLC16A7, SLC18A2, SLC22A5, SLC25A13, SLC25A16, SLC25A2, SLC25A31, SLC27A6, SLC2A10, SLC2A3, SLC30A8, SLC35E3, SLC35F5, SLC45A2, SLC46A2, SLC4A7, SLC4A8, SLC5A8, SLC7A1, SLC7A13, SLC7A6OS, SLC7A9, SLC9A3, SLC9A6, SLC9B2, SLCO1C1, SLF1, SLFNL1, SLIT3, SLITRK1, SLITRK3, SLITRK5, SMAD7, SMARCA4, SMARCC2, SMIM10, SMOC2, SMPDL3B, SNAP25, SNAP91, SNTG2, SNX14, SNX2, SNX21, SOCS3, SOX1, SOX11, SOX3, SPAG16, SPAG17, SPANXC, SPAST, SPATA31A6, SPATA7, SPEG, SPHKAP, SPIC, SPOCD1, SPOCK1, SPPL2C, SPRTN, SPRY4, SPSB2, SPTAN1, SPTBN4, SPTBN5, SPTLC3, SRC, SRPRA, SRRD, SRRM2, SSH1, ST18, ST6GALNAC3, STAB2, STARD9, STAT2, STIM2, STK31, STOM, STOML3, STOX1, STX5, STX7, STYXL2, SUSD4, SWI5, SWT1, SYDE2, SYNE1, SYNE2, SYNE3, SYNPO2L, SYT10, SYT16, SYT4, SYT7, TAAR2, TAF11, TAF1L, TAF2, TAF6L, TAOK3, TARS3, TAS2R1, TAS2R16, TASP1, TBC1D22B, TBC1D2B, TBX15, TBX21, TBX22, TBX3, TBX5, TBX6, TBXAS1, TCERG1L, TCF25, TCHHL1, TCTN3, TDRD1, TEK, TELO2, TENM2, TENT4A, TET3, TEX15, TFAP2B, TGM2, TGM3, THAP6, THBS2, THOC2, THOC5, THRAP3, TIAM2, TICAM1, TIMM44, TJP3, TLE2, TLK1, TLK2, TLN2, TLR3, TLR5, TM4SF19, TMC2, TMED1, TMEFF1, TMEM117, TMEM127, TMEM129, TMEM132B, TMEM135, TMEM150B, TMEM163, TMEM178B, TMEM200A, TMEM200C, TMEM222, TMPRSS13, TMPRSS15, TMPRSS7, TMPRSS9, TMTC1, TNFAIP6, TNFSF13, TNFSF13B, TNN, TNPO2, TNS3, TNXB, TOGARAM1, TOMM70, TOP1MT, TOPBP1, TOX2, TP53, TP53I11, TP53TG3D, TPCN1, TPCN2, TPH2, TRABD2B, TRAF5, TRAK2, TRAM1L1, TRAPPC2B, TRAPPC8, TRERF1, TRIM10, TRIM15, TRIM24, TRIM41, TRIM6-TRIM34, TRIM60, TRIM64C, TRIM71, TRIM77, TRIML1, TRIP6, TRMT1, TRMT10A, TRPC3, TRPM7, TRPS1, TRPV5, TRRAP, TSBP1, TSEN34, TSHZ3, TSLIG3A, TSNARE1, TSPAN17, TSPO2, TSPOAP1, TTBK1, TTBK2, TTC12, TTC14, TTC28, TTC3, TTLL4, TTLL6, TTN, TUB, TVP23C, TWSG1, TXNDC5, TXNRD1, TYRP1, TYW2, UBAP2L, UBE2E1, UBE2S, UBFD1, UBR2, UBR3, UBXN11, UFL1, UGT3A1, ULK3, UNC13C, UNC80, URB1, USH2A, USP14, USP17L10, USP17L18, USP26, USP32, USP33, USP34, UTP25, UTRN, UTS2, VAT1L, VCP, VHLL, VIRMA, VN1R4, VPS13A, VPS41, VWA2, VWA3A, VWA3B, VWA8, VWC2L, VWDE, WAS, WDFY3, WDR17, WDR36, WDR44, WDR83OS, WIPF1, WNT5B, WNT8A, WWC2, WWC3, XAGE5, XIRP2, XPNPEP3, XPO6, XYLT1, YIPF7, YLPM1, YOD1, YWHAG, YY2, ZAP70, ZBED2, ZBTB10, ZBTB16, ZBTB18, ZBTB33, ZBTB4, ZBTB47, ZBTB49, ZBTB7C, ZC3H14, ZC3H18, ZC3HAV1, ZDBF2, ZDHHC6, ZFAT, ZFHX3, ZFHX4, ZFP14, ZFP36L2, ZFYVE16, ZGRF1, ZIC2, ZIC3, ZMYND8, ZNF148, ZNF185, ZNF208, ZNF212, ZNF215, ZNF236, ZNF248, ZNF280A, ZNF280D, ZNF281, ZNF285, ZNF304, ZNF329, ZNF362, ZNF407, ZNF439, ZNF461, ZNF469, ZNF479, ZNF480, ZNF492, ZNF497, ZNF521, ZNF532, ZNF543, ZNF549, ZNF583, ZNF585A, ZNF600, ZNF652, ZNF669, ZNF676, ZNF688, ZNF728, ZNF729, ZNF730, ZNF750, ZNF773, ZNF800, ZNF816, ZNF827, ZNF831, ZNF835, ZNF98, ZNF99, ZNFX1, ZSCAN10, ZSCAN5B, ZWINT
Column: 41467_2019_11867_MOESM4_ESM.xlsx-LCO_LC_7_samples_WES_maf-Gene
Caption: study are available from the corresponding author upon request. The source data underlying Figs. **3**  Source Data

Paper: PMC6728380 (part 2 of 2)
